Paper: PMC2610294
Gene lists read by software from the paper's tables and supplementary files (Rummagene). Names were converted to human gene symbols, whatever the organism studied; row order is not kept.

Column: mv-v14-2484.nxml--Gene
Caption: SNPs in each gene revealed no association of individual genes with PXFS (omnibus p>0.23; **Table 4**)  Gene-based association of homocysteine genes with PXFSHaplotype test*MTHFRMTRMTRRMTHFD1CBS
Genes (5): CBS, MTHFD1, MTHFR, MTR, MTRR
